Paper: PMC5767006
Source: Rummagene, which extracts columns of genes from supplementary tables. Genes are given as human symbols even where the study used another organism, and not in the table's order.

Column: 13578_2018_Article_201.nxml--Gene_name
Caption: As shown in Fig. **7**  Altered methylation genes mapped to the neuropathic pain signaling pathway by IPAGRM3GRIA1BDNFCREB1GRM7GRIN3AMAPK1TAC1CAMK1DTACR1KCNN3GPR37
Genes (5): SLC1A4, CRYZ, DYNC1I1, HNMT, TTR

Column: 13578_2018_Article_201.nxml--Symbol
Caption: As shown in Fig. **7**  Altered methylation genes mapped to the neuropathic pain signaling pathway by IPAGRM3GRIA1BDNFCREB1GRM7GRIN3AMAPK1TAC1CAMK1DTACR1KCNN3GPR37
Genes (12): GRM3, GRIA1, GRM7, CAMK1D, TACR1, MAPK1, GPR37, GRIN3A, KCNN3, BDNF, CREB1, TAC1
